Gene lists read by software from the paper's tables and supplementary files (Rummagene). Names were converted to human gene symbols, whatever the organism studied; row order is not kept.

Genes (127): NR4A1, BARX2, RORA, ALX4, TAL1, GATA2, PAX6, NR6A1, ISL1, GLI3, KLRG1, ARNT, NFE2, STAT1, ZFP42, GABPA, NRF1, E2F1, FOXM1, MAFG, ESRRA, TEAD1, STAT4, TFCP2, PPARG, ATF3, ZIC1, REL, ATF2, NR5A2, ESR1, HSF2, VSX1, RAX, EGR3, STAT3, RUNX1, FLI1, IRX2, ARX, MYOD1, RFX1, PROP1, LHX1, FOXD1, MYOG, ALX3, BCL6, ETS2, PURA, ALX1, CDX1, LHX3, LHX8, TBP, MEIS3, MYB, FOXO4, ATOH1, TP53, HSF1, GFI1B, NR2C2, PITX3, HAND1, PBX1, ELF1, HNF4A, CTCF, MYC, LHX9, CREB1, LBX2, MEIS1, PDX1, BACH2, NR2F6, ELK1, IRF8, LMO2, DEAF1, IKZF1, PAX4, OTP, MEIS2, TCF12, LMX1B, KLF12, NR0B1, ETS1, FOXA1, PITX2, BACH1, SMAD3, SHOX2, ATF1, NFKB1, HNF1A, ZIC3, ZIC2, EVX2, PRRX1, SOX9, CDX2, FOSL1, STAT6, NR2E3, TBX5, HBP1, CSTA, MSX1, USF1, ELF3, GLI1, AHR, NR3C1, MEF2A, SRF, SMAD4, ESRRB, VSX2, JUN, HMX1, ISX, TGIF1, LHX5, ZEB1
Column: NIHMS514224-supplement-6.xlsx-Motifs_on_4C_contact_regions-Unnamed_3
Caption: promoters of the genes that associate with Dbp in a circadian fashion (Figure 2B; **Supplementary Table 4**)

Genes (44): NR0B1, PAX4, KLRG1, NR2F6, PURA, ZEB1, FLI1, MYOD1, STAT3, ATOH1, ATF1, CTCF, SMAD3, HNF4A, GLI1, ELK1, TAL1, ETS2, CREB1, MYC, NFE2, SRF, MEF2A, CSTA, ETS1, KLF12, NR4A1, USF1, ESRRB, TCF12, NR2E3, ZIC1, PPARG, GABPA, BACH2, LMO2, IKZF1, PAX6, NRF1, RUNX1, ZIC2, MYOG, STAT6, GLI3
Column: NIHMS514224-supplement-6.xlsx-Motif_map_Enrichment_table-Unnamed_2
Caption: promoters of the genes that associate with Dbp in a circadian fashion (Figure 2B; **Supplementary Table 4**)

Paper: PMC3885543
